Paper: PMC7339579
Gene lists read by software from the paper's tables and supplementary files (Rummagene). Names were converted to human gene symbols, whatever the organism studied; row order is not kept.

Column: 13052_2020_860_MOESM1_ESM.docx-1-Gene
Caption: genes associated with epilepsies of different aetiology (full list in Additional file: Supplementary Table **1**)  Additional file 1: Supplementary Table 1. Full list of the 283 genes included in the ‘Beyond Paediatric Epilepsy Panel’ version used for this study. Abbreviations: MQ, mapping quality score UCSC, University of California Santa Cruz genome browser. Supplementary Table 2. Variants of unknown significance identified in this study. Abbreviations: AD, autosomal dominant; AR, autosomal recessive; CADD, Combined Annotation Dependent Depletion; F, female; HEM, hemizygous; HET, heterozygous; M, male; SIFT, Sorting Intolerant From Tolerant; VUS, variants of unknown significance; XL, X-linked
Genes (12): AFG2A, ALG13, CLN3, COL4A1, GRIN2B, KIF1A, PCDH19, PRODH, RELN, SCN9A, SYNJ1, WDR26
